Paper: PMC10170118
Source: Rummagene, which extracts columns of genes from supplementary tables. Genes are given as human symbols even where the study used another organism, and not in the table's order.

Column: 41598_2023_32217_MOESM1_ESM.docx-0-id
Caption: we identified a total of 87 downregulated genes and 335 upregulated genes (|log2FC| > **1**)  Supplementary Table 1
Genes (381): TMEM119, SOX2, GADD45B, VWF, FOXA2, KRT16, LAMP3, RAPGEFL1, MFAP4, CITED2, SOST, WFDC2, SCGB1A1, ANKRD1, PECAM1, FOXJ1, LAPTM5, DSP, GJB5, CYP4F11, ANOS1, A2M, CADM1, CLDN18, RNASE1, LRRK2, CAVIN2, DSC3, CLDN5, PLN, CYBB, AKR1C1, GCLC, PGC, SLC22A31, KRT6C, LYVE1, RBP4, ITGB6, ELN, ADAM23, NTRK2, ACKR1, TOP2A, ACSL5, SPRR1B, AQP3, WIF1, FOLR1, C3, RGN, GJA5, ALOX5AP, MOXD1, GBP6, PSAT1, CEACAM6, ABCC5, CXCL2, TREM1, SPRR1A, GIMAP6, KRT7, CFI, FBN2, ALOX5, C1QB, SELENBP1, CSTA, PERP, CPB2, DEPP1, DPT, CYP2B6, FLRT3, MS4A4A, TAGLN, SLIT3, C5AR1, MS4A15, CSF3R, CRIP2, AOC3, CPA3, HLA-DQA1, HBA2, C1QC, CYP4B1, MSR1, TRIM29, TYROBP, RASSF2, NRGN, GJB2, FBLN5, TMT1A, SFTPC, TPPP3, GPIHBP1, CELF2, ALPL, SCGB3A2, PITX1, UBE2C, DCN, PI3, NAPSA, SUSD2, SFN, HLA-DQB1, TGM2, AQP4, PTGR1, HSD17B6, C11orf96, CALML3, DRAM1, MAMDC2, TMEM100, HLA-DPA1, NKX2-1, C4BPA, CSRNP1, RARRES2, AKR1B10, TCIM, FGFBP1, HOPX, NDNF, PEBP4, CACNA2D2, DES, MS4A7, COL17A1, RAMP2, HPGD, MCEMP1, DNALI1, FOLR2, KRT6B, MYL9, KRT5, DSG3, APOC1, HPN, UPK3B, MNDA, DLX5, AQP1, S100A2, KRT6A, ACVRL1, FHL1, AGTR2, TPX2, EMCN, SERPINB5, FCGR3A, SELPLG, LPL, C1QA, EFEMP1, BPIFB1, PTGDS, KRT13, KLF2, DPYSL2, TPSAB1, FAM107A, PRELP, COL8A1, SFTPD, AKR1C3, CD36, LTF, SPI1, PKP1, ALDH3B1, HLA-DQB2, ESAM, ITM2A, GNG11, HLA-DOA, TENT5C, VIM, ICAM1, CD163, SLC7A11, TMC5, ADGRF5, MYADM, PRAME, SCNN1B, SCGB3A1, LRRC32, OLR1, MLPH, EVI2B, AZGP1, NPR1, UCHL1, PTGIS, KRT15, TGFBR2, LPCAT1, SAPCD2, PPP1R14A, HSPB6, SLC34A2, PTHLH, FABP4, TMEM125, STEAP4, THBS1, GIMAP7, RHOBTB2, GPX3, EDNRB, SPRR2D, CLCA2, TMPRSS2, SLC7A5, SERPINA1, CA4, MUC1, HLA-DRA, VSIG4, ALOX15B, HLA-DRB5, INMT, CLEC14A, SPRR2E, ALDH3A1, ENTREP1, ORM1, HBB, ROS1, PDK4, CYP27A1, NECTIN1, HIGD1B, LY86, MYBL2, CLIC3, CD4, CLEC3B, LYPD3, MELTF, KIT, FOSB, NQO1, CHRDL1, NNMT, SLC6A14, SELENOP, FOXM1, CTSE, CTSH, CD53, TNNC1, CCL18, HLA-DRB1, OSGIN1, PRR15L, SFTPA1, KRT17, MGP, GIMAP4, DUSP1, FOXE1, TPSB2, ENG, MSLN, JCHAIN, UGT1A7, GPRC5A, CCN1, GPR87, GJB3, DMBT1, SLC2A1, MARCO, SLC6A8, SFTPB, FMO2, LMO3, C2, ABCA3, PLIN2, ARRB1, RAMP3, TNS4, CD52, CCL21, AKR1C2, SCN7A, ADH7, IL33, CPM, COX4I2, GMFG, VEGFD, SFTPA2, SLCO2A1, SPRR2A, SPRR3, SLC39A8, NTS, GPX2, RETN, SOD3, SDR16C5, HSPB8, SRGN, CCDC69, PARM1, ATOH8, HLA-DPB1, AGER, CCL2, AGR3, COL14A1, S1PR1, FGG, CCN2, SLCO2B1, RND1, SPOCK2, TP63, ACTA2, COL7A1, C16orf89, LYZ, ADA2, CD74, HLA-DMB, EPAS1, CDH5, ENPP2, FBP1, MRC1, FPR1, FGR, CBR3, CFD, SLC44A4, CD93, SOX15, KRT14, SERPING1, COLEC12, SFTA2, C7, FCN3, DLC1, CXCL17, RGCC, C1orf162, CRTAC1, GJB6, ACTG2, GKN2, SPON1, HLA-DMA, LMOD1, RRAD, PODN, CLIC5, CIMIP1, HLA-DQA2, CYP4F3, HP, ADH1B, CTSS, PAPSS2, CHI3L2, PIGR, GGTLC1, CGNL1, VSIG2, PLA2G1B

Column: 41598_2023_32217_MOESM2_ESM.docx-0-Gene_markers
Caption: the immune microenvironment and RGN expression, we built a heatmap containing the ratio of **2**  Supplementary Table 2
Genes (20): HLA-DPA1, VSIG4, CD4, MS4A4A, ITGAM, CD163, PTGS2, CD1C, CCR7, HLA-DPB1, HLA-DRA, CD79A, NOS2, IRF5, CEACAM8, HLA-DQB1, ITGAX, CD8B, CD8A, NRP1
